Paper: PMC8483826
Source: Rummagene, which extracts columns of genes from supplementary tables. Genes are given as human symbols even where the study used another organism, and not in the table's order.

Column: medi-100-e27248-s007.xlsx-cernanetwork_txt_default_node-name; medi-100-e27248-s007.xlsx-cernanetwork_txt_default_node-shared_name
Caption: Supplemental Digital Content
Genes (77): AGXT APCDD1L AQP7 ARL14EPL BARHL2 CACNG2 CAPN6 CCKAR CREB3L3 DCAF12L2 DMBX1 DSG3 EN1 EREG FAM156B FOXB1 FOXE1 G6PC1 GALNT5 GATA4 GPR31 GPR50 GPR6 HCAR2 HCAR3 HMGA2 HOXA1 HOXA5 HOXA7 HOXA9 HOXB13 HOXB3 HOXB4 HOXB5 HOXC10 HOXC11 HOXC6 HOXC8 HOXD11 HOXD13 HTR2C IFNA21 IGF2BP1 IGF2BP3 IL2RA KLHDC7A KLRC4 LCE1E LMX1A LRRC15 MEOX2 MMP1 MMP9 NYAP2 OR51E1 OTP PAX3 PI3 PLG POSTN POTEE POTEG POTEI PROKR2 REN RGPD5 RGPD6 SAA1 SACK1A SHOX2 SLC25A21 STOML3 SYT10 TFAP2B TNFSF11 VGLL2 WT1

Column: medi-100-e27248-s004.xlsx-Sheet1-GPR50
Caption: Supplemental Digital Content
Genes (169): ABCB5 ADAMTS20 AFP AGXT ANKRD18A APCDD1L AQP7 ARL14EPL ATP6V0D2 BARHL2 BARX1 BPIFB4 CACNG2 CALML3 CAPN6 CCKAR CCL18 CCL23 CER1 CHRNA9 CHST4 CIDEA CLEC18C CREB3L3 CSF3 CTCFL DCAF12L2 DEFB134 DMBX1 DMP1 DSG1 DSG3 EDN2 ELF5 EN1 EREG F8A3 FAM156B FLG2 FOXB1 FOXE1 FSHR G6PC1 G6PC2 GABRA6 GABRR1 GALNT5 GATA4 GATA5 GLP1R GOLGA6L2 GPR31 GPR50 GPR6 GSC2 HBE1 HCAR2 HCAR3 HMGA2 HMGCS2 HOXA1 HOXA10 HOXA11 HOXA2 HOXA3 HOXA4 HOXA5 HOXA7 HOXA9 HOXB13 HOXB3 HOXB4 HOXB5 HOXB8 HOXB9 HOXC10 HOXC11 HOXC5 HOXC6 HOXC8 HOXC9 HOXD10 HOXD11 HOXD13 HPSE2 HTR1A HTR2C IBSP IDI2 IFNA21 IGF2BP1 IGF2BP3 IGLL5 IL2RA KLHDC7A KLRC4 KRT31 KRTAP5-6 LBX1 LCE1E LGALS9B LHX5 LMX1A LRIT2 LRRC15 MAB21L2 MEOX2 MMP1 MMP13 MMP9 NDST4 NKX2-5 NKX6-3 NYAP2 OR51E1 OTP PAX1 PAX3 PBOV1 PI3 PITX2 PLG POSTN POTEE POTEF POTEG POTEI POTEJ PPIAL4A PPIAL4C PPIAL4G PPP3R2 PRAME PRDM13 PRLHR PROKR2 PTF1A RBP3 RD3 REN RGPD5 RGPD6 RIMBP3B RPL10L RXFP3 SAA1 SAA2 SACK1A SCNN1B SERPINA10 SHOX2 SIX6 SLC25A21 SLITRK6 SMCP SOST SPPL2C SSTR5 STOML3 SYT10 TAS2R3 TFAP2B TNFSF11 VGLL2 VSTM1 VWDE WT1 ZAR1 ZNF676

Column: medi-100-e27248-s001.xlsx-Sheet1-RNA_1
Caption: Supplemental Digital Content
Genes (257): ABCB5 ACOT12 ADAM29 ADAMTS20 AFP AGBL1 AGR3 AGXT ALKAL1 ANKRD18A APCDD1L AQP7 AREG ARL14EPL ART1 ATP5MGL ATP6V0D2 BARHL2 BARX1 BIVM-ERCC5 BPIFB4 CACNG2 CALML3 CAMP CAPN6 CCDC194 CCKAR CCL18 CCL20 CCL23 CD70 CD8B2 CER1 CFAP144 CHRNA9 CHST4 CIBAR2 CIDEA CLEC18C CLRN2 CMKLR2 CREB3L3 CSF3 CSTL1 CTCFL DCAF12L2 DEFB134 DGKK DMBX1 DMP1 DSG1 DSG3 EDN2 EIF4E1B ELF5 EN1 ENTHD1 EREG ESX1 F8A3 FAM156B FIGLA FLG2 FOXB1 FOXE1 FSHR G6PC1 G6PC2 GABRA6 GABRR1 GALNT5 GATA4 GATA5 GK2 GK3 GLP1R GLRA1 GMCL2 GOLGA6L2 GPR101 GPR149 GPR21 GPR31 GPR50 GPR6 GSC2 H1-3 H1-5 H2AC16 H2BC9 H3C14 H3C8 H4C1 HBE1 HCAR2 HCAR3 HCRTR2 HMGA2 HMGCS2 HNRNPCL1 HNRNPCL2 HOXA1 HOXA10 HOXA11 HOXA2 HOXA3 HOXA4 HOXA5 HOXA7 HOXA9 HOXB13 HOXB3 HOXB4 HOXB5 HOXB8 HOXB9 HOXC10 HOXC11 HOXC5 HOXC6 HOXC8 HOXC9 HOXD10 HOXD11 HOXD13 HP HPSE2 HTR1A HTR2C IBSP IDI2 IDO1 IFNA21 IGF2BP1 IGF2BP3 IGLL5 IL2RA IL9 IVL KISS1R KLHDC7A KLK5 KLRC4 KRT31 KRT33A KRT75 KRTAP5-6 LBX1 LCE1E LGALS9B LHFPL7 LHX5 LINC02210-CRHR1 LMX1A LOC102723475 LRIT2 LRRC15 MAB21L2 MAGED4 MAGED4B MARCHF11 MARCOL MCEMP1 MEOX2 MMP1 MMP10 MMP12 MMP13 MMP9 MT1HL1 MYOD1 NDST4 NKX2-5 NKX6-3 NYAP2 OPRM1 OR14I1 OR51E1 OTP OVCH2 PABPN1L PAX1 PAX3 PBOV1 PI3 PITX2 PLA2G2A PLG PLSCR2 PNMA6F POSTN POTEE POTEF POTEG POTEI POTEJ PPDPFL PPIAL4A PPIAL4C PPIAL4G PPIAL4H PPP3R2 PPY PRAME PRDM13 PRLHR PROKR2 PTF1A PVALEF RAMACL RBP3 RD3 REN RETN RGPD5 RGPD6 RIMBP3B RPEL1 RPL10L RTL4 RXFP3 SAA1 SAA2 SACK1A SCNN1B SEPTIN14 SERPINA10 SHOX2 SIX6 SLAMF9 SLC22A6 SLC22A8 SLC25A21 SLITRK6 SMCP SOST SPPL2C SSTR4 SSTR5 STH STOML3 SYCE1 SYT10 TAS2R3 TFAP2B TMEM114 TMEM270 TNFSF11 VGLL2 VSTM1 VWDE WDR87 WT1 XCL2 ZAR1 ZNF676 ZNF728
